Paper: PMC3814038
Source: Rummagene, which extracts columns of genes from supplementary tables. Genes are given as human symbols even where the study used another organism, and not in the table's order.

Column: v1.xml-Table_2-Gene
Genes (18): TNF ICOS CD48 CD109 TBX21 IL6ST CD5 CD69 IL2 TNFRSF9 CXCR4 SLAMF1 IL10 CD84 CCR7 CD40LG IL7R IL16
